Source: Rummagene, which extracts columns of genes from supplementary tables. Genes are given as human symbols even where the study used another organism, and not in the table's order.

Genes (8): CCNE1, IRF2, CCND1, SOX2, HMGB1, KLF2, NRIP1, IRF5
Column: metabolites-10-00283.nxml--Unnamed_0
Caption: altered in a single human dataset but not in any of the mouse models (**Table 5**)  IPA prediction of upstream mechanistic networks that are unique to each human NASH cohortCCND1CCNE1HMGB1IRF2IRF5KLF2NRIP1SOX2

Paper: PMC7408131
